Paper: PMC5007654 (part 3 of 3)
Source: Rummagene, which extracts columns of genes from supplementary tables. Genes are given as human symbols even where the study used another organism, and not in the table's order.

Column: srep32566-s2.xls-DISEASE_GENE-Unnamed_83
Caption: Supplementary Dataset 1
Genes (30): LENEP, TNFRSF11B, KCNMA1, KALRN, DGKD, RAI1, DLK1, MEIS1, SLC7A5, LMAN1L, TLR4, PSRC1, HFE, ETS1, PRKN, LEPR, BCL11A, PFKFB4, ZGPAT, BOD1, CNTN2, KCNT1, TP53, TET2, OAS1, CHRNA3, BYSL, SETX, EPCAM, IL6

Column: srep32566-s2.xls-DISEASE_GENE-Unnamed_84
Caption: Supplementary Dataset 1
Genes (29): MTNR1B, TGFBR2, MPO, RBBP5, TP53, MED20, GIGYF2, NCAM2, IRF8, KCNT1, ABCB11, SAG, IL6, LEPR, WNT11, KALRN, PHB1, TNFSF15, SLC7A6, DOCK7, EPCAM, WDR25, TLR4, CRHR1, STC2, SREBF1, UCN2, FUS, FOXP3

Column: srep32566-s2.xls-DISEASE_GENE-Unnamed_85
Caption: Supplementary Dataset 1
Genes (27): USP4, TNFSF8, MC3R, USP40, MAF, DSTYK, OSBPL7, GPC5, TP53, PAXIP1, ZFAND6, ZMIZ1, TOM1L2, EPCAM, CHRNA2, FUS, GHR, CX3CR1, ZNF652, GRHL2, GCK, IL6, PLS3, SLCO1B1, USP49, KALRN, FOXP3

Column: srep32566-s2.xls-DISEASE_GENE-Unnamed_86
Caption: Supplementary Dataset 1
Genes (25): PAXIP1, SUCLG2, AAMP, KALRN, TP53, MC3R, FOXP3, CSTB, ITGB6, SOX5, LEPR, ACAD10, LRRK2, TERT, GIGYF2, HGF, FUS, CX3CR1, ZBTB35, PLS3, PBXIP1, COG6, EPCAM, SLC35D1, ZNF365

Column: srep32566-s2.xls-DISEASE_GENE-Unnamed_87
Caption: Supplementary Dataset 1
Genes (25): CSTB, EPCAM, RBMS1, SULT2A1, FUT2, MUC19, TBX5, DLX1, SLC6A14, HMGCR, HTRA2, NPPC, MMP3, CX3CR1, PAXIP1, FUS, SMAD4, NKX2-5, FOXP3, PACS1, EFHD1, GPD2, BAD, PMVK, ESR1

Column: srep32566-s2.xls-DISEASE_GENE-Unnamed_88
Caption: Supplementary Dataset 1
Genes (25): H4C3, GALNT12, BCDIN3D, VAPB, CD36, PTPRD, PSEN1, PPARG, NDFIP1, KYAT1, MMP3, CSTB, PNPLA3, RTKN2, HTRA2, ADM, SMAD4, FOXP3, CFI, DLX2, GIGYF2, IL12RB2, PRKCH, PYGO2, PDGFRA

Column: srep32566-s2.xls-DISEASE_GENE-Unnamed_89
Caption: Supplementary Dataset 1
Genes (24): GALNT12, SEC16B, ACBD4, PPARG, CELSR2, TBX3, CARMIL1, SRR, SPRY4, DHX38, KCNJ13, CXCR2, IGF1, SERBP1, SMAD4, ITPR3, MMP3, HTRA2, THEM4, SLC6A14, CSTB, SHC1, METAP1D, CFI

Column: srep32566-s2.xls-DISEASE_GENE-Unnamed_90
Caption: Supplementary Dataset 1
Genes (26): SLC50A1, FOXQ1, MSRA, CSTB, CD36, HP, CFI, ADAMTS9, HTRA2, SLCO6A1, TUBB1, PPARG, SLC11A1, VAPB, HEXIM1, SMAD4, TNFRSF9, LRP5, MET, TKT, PSRC1, PNPT1, NGEF, MRAP2, POLD1, RUNX1

Column: srep32566-s2.xls-DISEASE_GENE-Unnamed_91
Caption: Supplementary Dataset 1
Genes (28): CSTB, APOE, SMAD4, CD36, LRP5, MBOAT7, NKD1, GPM6A, SORT1, LRCH1, HEXIM2, PTPN22, MRAP2, ZNF654, ARPC2, POLD1, HNF4G, VPS35, TOMM20, RASGEF1B, ZBTB7B, ADAM30, TNKS, GPR35, ANG, PPARG, PRELID3B, CEP57

Column: srep32566-s2.xls-DISEASE_GENE-Unnamed_92
Caption: Supplementary Dataset 1
Genes (27): NOTCH2, SNX20, CXCR5, CTDSP1, RPS11, VPS35, GRAMD1B, MYLIP, BTNL2, PPARG, ANG, MYC, SPAG17, ANKMY1, LRP5, PLCD3, POLD1, ADAM15, PRICKLE1, APOE, UGT1A1, RASAL2, KRAS, CFB, NFAT5, CD36, MICU2

Column: srep32566-s2.xls-DISEASE_GENE-Unnamed_93
Caption: Supplementary Dataset 1
Genes (25): PSEN2, CYLD, DPM3, NCAN, RILP, BRF1, ANG, OLFM3, POLE, UCP2, KRAS, PTPN1, AIF1, GRIN2A, LRP5, THADA, ATF7, CXCR1, UGT3A1, VPS35, AGTRAP, CFB, HLA-DRB5, RSPO3, EEF1AKMT1

Column: srep32566-s2.xls-DISEASE_GENE-Unnamed_94
Caption: Supplementary Dataset 1
Genes (27): PTPN1, GRM3, ATP5MC2, PSEN2, IL2RA, C9orf72, PRICKLE1, EIF4G1, LRP5, KRAS, UCP2, POLE, CLCN6, NRIP1, CFB, LRRN2, CD226, IL17D, SLC14A2, PBX4, THRB, NCR3, JAK2, TAGAP, CXCR2, CFAP251, LGR5

Column: srep32566-s2.xls-DISEASE_GENE-Unnamed_95
Caption: Supplementary Dataset 1
Genes (27): ZCWPW1, PNKD, POLE, C9, LRP5, TMEM18, EIF4G1, MDM4, CLU, SANBR, NPPA, NTRK2, EPM2A, CFL1, CAPN10, PSEN2, C9orf72, NUDT3, FFAR4, TSPAN8, HAVCR1, DOCK8, TPD52, IFNG, IL2RA, ABO, MED13

Column: srep32566-s2.xls-DISEASE_GENE-Unnamed_96
Caption: Supplementary Dataset 1
Genes (26): FAR2, EPM2A, MC4R, EPHX2, NEGR1, CYP3A5, C9orf72, SIX3, SLC11A1, PAPOLG, CAPN10, IL2RA, EIF4G1, TXNDC11, LRP5, PIK3C2B, ABCC8, MACO1, C9, MUS81, IL26, FFAR4, PSEN2, NR3C2, NTRK2, KRAS

Column: srep32566-s2.xls-DISEASE_GENE-Unnamed_97
Caption: Supplementary Dataset 1
Genes (26): TMBIM1, YDJC, ADAM10, ABCC8, GRTP1, C9, TRPS1, OVOL1, SMAD7, PPP1R15B, NR3C2, IL1R2, KRAS, RYBP, TUB, EPM2A, LRRK2, HCN1, UGT2B17, TBC1D4, FFAR4, C9orf72, GPR45, SIX2, PEX13, ZPR1

Column: srep32566-s2.xls-DISEASE_GENE-Unnamed_98
Caption: Supplementary Dataset 1
Genes (21): CEP120, INPP5E, IGSF9B, FFAR4, PTGER4, APOA4, IFNGR2, PRKCB, ATXN2, REL, BRCA2, NHLRC1, SNX32, GPRC5B, ABCA4, CHCHD10, ACADS, TBC1D4, ABO, NR3C2, KALRN

Column: srep32566-s2.xls-DISEASE_GENE-Unnamed_99
Caption: Supplementary Dataset 1
Genes (21): AGXT, FFAR4, SV2A, TNFRSF9, PLEKHA6, IMMP2L, ABCA4, USP34, CHCHD10, PTGIS, APOA5, LIN28B, ATXN2, ABCC8, SERINC3, ETFDH, BRCA2, NHLRC1, KIF1B, LGR4, INPP5E

Column: srep32566-s2.xls-DISEASE_GENE-Unnamed_100
Caption: Supplementary Dataset 1
Genes (23): ADAM10, ABCC8, GRIA1, APOC3, CBX5, ACADM, ALX3, INPP5E, KCTD7, PEX2, MRTFB, ATM, LGR4, ABCA4, PTGIS, CHCHD10, BRCA2, RANBP9, SANBR, EXOC3, PUS10, TBC1D4, TMEM123

Column: srep32566-s2.xls-DISEASE_GENE-Unnamed_101
Caption: Supplementary Dataset 1
Genes (21): PARN, IL12B, TOMM40, ANKRD30A, IKZF3, RNF145, ABCA4, INPP5E, KCTD7, MMP10, PTGIS, SNX19, KCNB2, BRCA2, CHCHD10, ABCC8, HLA-A, REL, TDO2, PLD3, RAB3C

Column: srep32566-s2.xls-DISEASE_GENE-Unnamed_102
Caption: Supplementary Dataset 1
Genes (20): CEP19, CSF3, SQSTM1, PTGIS, HNF1B, ABCA4, GDF5, MMP20, ADH1C, PLD3, KCTD7, CTSZ, RDH10, PLEK, ESAM, CDCA7, NCAN, RNF167, NTRK2, BRCA2

Column: srep32566-s2.xls-DISEASE_GENE-Unnamed_103
Caption: Supplementary Dataset 1
Genes (20): CEP19, RMI1, GBA3, DOK3, ATP1B1, HERPUD1, MMP27, RPL7, MSANTD2, NTN4, ABCA4, ACBD4, PLD3, HNF1B, ADH1C, SIRPA, CDKN2A, IL10, SCARB2, MMEL1

Column: srep32566-s2.xls-DISEASE_GENE-Unnamed_104
Caption: Supplementary Dataset 1
Genes (18): ABCA4, CEP19, SCARB2, EIF2S2, MMP7, RGS5, PCDH7, ADAP2, MSTO1, SQSTM1, TNFRSF14, SIK3, NRGN, DIP2C, HNF1B, TERF1, IL19, MAPT

Column: srep32566-s2.xls-DISEASE_GENE-Unnamed_105
Caption: Supplementary Dataset 1
Genes (17): SELE, CDKN2A, IKZF3, SQSTM1, MAPT, IRF5, PCSK1, VSIG2, ABCA8, RIT1, CFH, ASIP, BIRC2, DMBX1, AGXT, SCARB2, IL20RB

Column: srep32566-s2.xls-DISEASE_GENE-Unnamed_106
Caption: Supplementary Dataset 1
Genes (18): SGPP1, MAN2A1, CDKN2A, SCARB2, TBK1, CFH, MAPT, B4GALNT3, HNF1B, AK3, GSDMB, UBQLN4, IMPG1, RALY, SELE, BIRC3, P2RY10, ANGPTL4

Column: srep32566-s2.xls-DISEASE_GENE-Unnamed_107
Caption: Supplementary Dataset 1
Genes (17): SCARB2, TBP, MMP8, TMEM176A, CFH, ORMDL3, ERBB4, RORC, ELOVL2, ADD1, BCKDHA, DPYD, TBK1, CPAMD8, GCK, CDKN2A, CCNL1

Column: srep32566-s2.xls-DISEASE_GENE-Unnamed_108
Caption: Supplementary Dataset 1
Genes (17): CFH, HAO2, TBP, PALLD, LEKR1, TBK1, ARL15, PNMT, EHBP1, SMAD3, BCKDHB, TAB2, PCSK1, PRICKLE2, HLA-DQA1, YAP1, GCK

Column: srep32566-s2.xls-DISEASE_GENE-Unnamed_109
Caption: Supplementary Dataset 1
Genes (15): ATG7, PAX4, ACTL7A, NR0B2, PRICKLE2, NT5E, ANXA3, TRPM7, ZPBP2, STAT3, TMEM17, HTRA1, BCL7A, TBP, BCL11A

Column: srep32566-s2.xls-DISEASE_GENE-Unnamed_110
Caption: Supplementary Dataset 1
Genes (15): CD46, STAT5A, HTRA1, PALLD, KLF4, GALNT10, ASPG, ANGPTL1, NR0B2, ARAP1, PAX4, HLA-C, TRPM7, ADO, GOSR2

Column: srep32566-s2.xls-DISEASE_GENE-Unnamed_111
Caption: Supplementary Dataset 1
Genes (15): GOSR2, LIPG, VDR, AKT2, CR1L, AMPD3, TRPM7, KCNH6, RAD23B, PPARG, CAPZA1, STAT5B, PALB2, PDE2A, HTRA1

Column: srep32566-s2.xls-DISEASE_GENE-Unnamed_112
Caption: Supplementary Dataset 1
Genes (15): SLIT3, PPARG, ABHD8, ZNF365, STAT1, AKT2, NAT2, CSF2, CCDC91, GOSR2, NKX2-3, PALB2, ABCB9, TRPM7, CMIP

Column: srep32566-s2.xls-DISEASE_GENE-Unnamed_113
Caption: Supplementary Dataset 1
Genes (15): SPTLC3, ARL6IP4, ARMS2, PPARG, B3GNT2, STAT4, CD79B, CCL1, OR2K2, REL, KCNC1, ANKLE1, ENPP1, COBLL1, PALB2

Column: srep32566-s2.xls-DISEASE_GENE-Unnamed_114
Caption: Supplementary Dataset 1
Genes (15): ZNF483, BRCA1, CPS1, AGPAT1, PUS10, CD83, CCL11, ENPP1, HCK, C3, AGT, CDK6, PPARG, PM20D2, KCNC1

Column: srep32566-s2.xls-DISEASE_GENE-Unnamed_115
Caption: Supplementary Dataset 1
Genes (17): TNC, CEP72, AGT, BRCA1, APOM, ATF6B, C3, CENPO, NR4A2, CDKN2A, ENPP1, PPARG, DAGLB, ALDH7A1, AHR, CDK2AP1, CCL13

Column: srep32566-s2.xls-DISEASE_GENE-Unnamed_116
Caption: Supplementary Dataset 1
Genes (17): AIRE, MPHOSPH9, BTNL2, ACAD11, MAGEL2, GOT2, CCL2, TNFSF15, CLOCK, CDKN2B, ERCC6, TPPP, ECE1, ALDH7A1, BRCA1, ENPP1, SIM1

Column: srep32566-s2.xls-DISEASE_GENE-Unnamed_117
Caption: Supplementary Dataset 1
Genes (16): PFKL, CRADD, ANGPTL8, ALDH7A1, BRCA1, OGFOD2, TNFSF8, FGF19, GNB3, FCGR2C, MKRN3, C2, SLC1A4, CCL8, ERCC6, CARTPT

Column: srep32566-s2.xls-DISEASE_GENE-Unnamed_118
Caption: Supplementary Dataset 1
Genes (15): ERCC6, ANGPTL3, FYN, TNS1, ACAD11, IL17REL, ENPP1, AGTR1, PITPNM2, FGF3, C4A, LRP4, ALDH7A1, CARTPT, CCL7

Column: srep32566-s2.xls-DISEASE_GENE-Unnamed_119
Caption: Supplementary Dataset 1
Genes (13): C4B, GABBR1, CBX7, SDC3, FGF4, SLC7A9, KPNA7, KCNRG, KCNMA1, REV3L, RILPL2, FAM13A, ENPP1

Column: srep32566-s2.xls-DISEASE_GENE-Unnamed_120
Caption: Supplementary Dataset 1
Genes (14): AGTR1, HLA-A, ERCC6, SDC3, NPTXR, KCNMA1, HNF1A, SBNO1, SNAI2, TRAF3IP2, HAS1, MYEOV, DOCK3, SMURF1

Column: srep32566-s2.xls-DISEASE_GENE-Unnamed_121
Caption: Supplementary Dataset 1
Genes (14): CFB, SRD5A2, FTO, DOT1L, KMT5A, LTO1, SDC3, STX1B, ERCC6, CYP3A5, FSHB, IL6ST, HFE, HNF1A

Column: srep32566-s2.xls-DISEASE_GENE-Unnamed_122
Caption: Supplementary Dataset 1
Genes (13): GALNT2, ACD, GADL1, ECE1, AGRP, PCSK2, STX1B, CYP3A5, RBPJ, MOG, CDH1, CYP21A2, TSPAN14

Column: srep32566-s2.xls-DISEASE_GENE-Unnamed_123
Caption: Supplementary Dataset 1
Genes (13): PCSK1, RPS6KB1, LAMB1, GSK3B, ANKH, NOS2, EIF4E2, DXO, TBC1D24, WFS1, OLIG3, UBD, RNF146

Column: srep32566-s2.xls-DISEASE_GENE-Unnamed_124
Caption: Supplementary Dataset 1
Genes (13): ESR1, TUBD1, WFS1, SLC51A, PHF21A, ZNF648, FKBPL, AGRP, ECHDC1, CENPT, NOS2, HLA-F, IL22

Column: srep32566-s2.xls-DISEASE_GENE-Unnamed_125
Caption: Supplementary Dataset 1
Genes (12): CCDC116, HLA-DQA1, PHGDH, TBC1D24, CTRL, ETV6, HLA-G, MCHR2, TOX3, UCP3, ADH5, NOS3

Column: srep32566-s2.xls-DISEASE_GENE-Unnamed_126
Caption: Supplementary Dataset 1
Genes (12): ACSL6, PPM1K, SARS2, IL10, MVK, GNPDA2, MAPK1, ADRB2, HLA-DQB1, DDX28, TBC1D24, PPM1D

Column: srep32566-s2.xls-DISEASE_GENE-Unnamed_127
Caption: Supplementary Dataset 1
Genes (12): AKR1C4, RIMBP3, DPEP2, IL10, P4HA2, HLA-DRB1, FANCI, PABPC4, BMPR2, ADRB3, TBC1D24, PPM1D

Column: srep32566-s2.xls-DISEASE_GENE-Unnamed_128
Caption: Supplementary Dataset 1
Genes (14): DPEP3, KAT5, POU1F1, TBC1D24, PDLIM4, IL10, ENPP1, TP53, BMPR2, WFS1, APOE, HLA-DRB5, UBE2L3, FER

Column: srep32566-s2.xls-DISEASE_GENE-Unnamed_129
Caption: Supplementary Dataset 1
Genes (13): DUS2, YDJC, FGF18, TBC1D24, BMPR2, IGSF11, DDC, TP53, SLC22A4, WFS1, ENPP1, CD244, PEPD

Column: srep32566-s2.xls-DISEASE_GENE-Unnamed_130
Caption: Supplementary Dataset 1
Genes (13): ENPP1, PRRC2A, CD244, SMAD9, EDC4, TP53, LIME1, HMGA1, PGS1, FGFR4, SLC6A1, IL3, NPBWR1

Column: srep32566-s2.xls-DISEASE_GENE-Unnamed_131
Caption: Supplementary Dataset 1
Genes (13): TNFRSF6B, TP53, LCAT, SLC6A1, PTGER4, SMAD9, SLC27A2, CD244, ENPP1, HMGA1, ENKD1, FILIP1, NR5A2

Column: srep32566-s2.xls-DISEASE_GENE-Unnamed_132
Caption: Supplementary Dataset 1
Genes (10): LRP1, CD244, BRIP1, F12, PRG2, SLC6A1, SLC2A4RG, NOTCH4, FUBP3, ESRP2

Column: srep32566-s2.xls-DISEASE_GENE-Unnamed_133
Caption: Supplementary Dataset 1
Genes (14): RBM5, STRADA, HLA-DRB1, ENPP1, PRG3, RNF5, SMAD9, ZGPAT, BACH1, GFOD2, CA10, GATAD2A, RETN, ALPL

Column: srep32566-s2.xls-DISEASE_GENE-Unnamed_134
Caption: Supplementary Dataset 1
Genes (12): RETN, SLC43A3, PMVK, ENPP1, IRGM, BRIP1, CIITA, GCKR, LCAT, STRADA, CAV1, SEC23IP

Column: srep32566-s2.xls-DISEASE_GENE-Unnamed_135
Caption: Supplementary Dataset 1
Genes (13): CAV1, RETN, STRADA, TMEM38B, HDGF, TNIP1, SKIC2, TCERG1L, GHRL, CIITA, NFATC3, AKT1, GHSR

Column: srep32566-s2.xls-DISEASE_GENE-Unnamed_136
Caption: Supplementary Dataset 1
Genes (11): CAV1, INHBA, NFKBIL1, NRN1L, CYP3A4, BACH2, UCP1, WHR1, SNIP1, SBNO1, H1-4

Column: srep32566-s2.xls-DISEASE_GENE-Unnamed_137
Caption: Supplementary Dataset 1
Genes (11): SNIP1, KRAS, SETD2, ICOSLG, TNXB, TEX29, PPARGC1B, PADI4, HMGA2, NUTF2, CTSZ

Column: srep32566-s2.xls-DISEASE_GENE-Unnamed_138
Caption: Supplementary Dataset 1
Genes (12): INSR, PARD6A, CAV1, ZNF831, SLC39A8, AGER, ENPEP, PPARGC1B, ALOX15B, IRF1, CASR, KRAS

Column: srep32566-s2.xls-DISEASE_GENE-Unnamed_139
Caption: Supplementary Dataset 1
Genes (13): CASR, TNFAIP3, SNX13, PLA2G15, APOB, WSCD1, GCGR, KRAS, KCNK3, SLC22A5, GPSM3, IPPK, PPARGC1B

Column: srep32566-s2.xls-DISEASE_GENE-Unnamed_140
Caption: Supplementary Dataset 1
Genes (13): KCNK3, ABCB11, CARD9, IKZF1, PTPN22, ITIH3, STAB1, HLA-DRA, CASR, LEP, BEGAIN, PSKH1, HNF4A

Column: srep32566-s2.xls-DISEASE_GENE-Unnamed_141
Caption: Supplementary Dataset 1
Genes (11): ZPBP, SNAPC4, KCNK3, CASR, KRAS, PSMB10, STARD3, PBX2, HNF4A, G6PC2, JAZF1

Column: srep32566-s2.xls-DISEASE_GENE-Unnamed_142
Caption: Supplementary Dataset 1
Genes (14): CRP, KRAS, HNF4A, CASR, SLC22A4, CREM, TRMT11, KCNQ1, PRRT1, LEP, RANBP10, KCNMB1, MLXIPL, CCL11

Column: srep32566-s2.xls-DISEASE_GENE-Unnamed_143
Caption: Supplementary Dataset 1
Genes (13): PIK3CA, LEPR, LPL, UBE2L3, CCL13, SLC12A4, CASR, EPHX1, CDKAL1, NELFE, SLC22A4, KLHDC8B, IRS2

Column: srep32566-s2.xls-DISEASE_GENE-Unnamed_144
Caption: Supplementary Dataset 1
Genes (14): LEF1, GABRA1, CCL2, RAD51B, ZNF664, CPS1, SLC12A2, PIK3CA, RBM6, SLC7A6, MIF, CD19, LIPC, LEPR

Column: srep32566-s2.xls-DISEASE_GENE-Unnamed_145
Caption: Supplementary Dataset 1
Genes (11): PPP3R1, CEBPB, CPS1, GABRA1, IKZF1, IL6, SLC7A6OS, MC3R, EIF3C, SKOR2, ZFP36L1

Column: srep32566-s2.xls-DISEASE_GENE-Unnamed_146
Caption: Supplementary Dataset 1
Genes (11): CITED2, IL6, MC3R, THAP11, PEX2, ACTN1, IL27, GABRA1, LIPH, LPAR1, IFIH1

Column: srep32566-s2.xls-DISEASE_GENE-Unnamed_147
Caption: Supplementary Dataset 1
Genes (12): ETV5, LIPC, ADAMTS10, GABRA1, TSNAXIP1, FBXO5, PIK3CA, KLF14, SLC6A14, LAT, IL6, PHACTR2

Column: srep32566-s2.xls-DISEASE_GENE-Unnamed_148
Caption: Supplementary Dataset 1
Genes (11): IL6, SH2B1, PIK3CA, GABRB3, MTRF1L, MAPK8IP1, LPL, NLGN4X, NKX2-3, NPHP3, MYPN

Column: srep32566-s2.xls-DISEASE_GENE-Unnamed_149
Caption: Supplementary Dataset 1
Genes (12): ANP32E, LILRA3, GABRB3, DENND1B, RB1CC1, HGF, MAPK8IP1, TMEM108, SLC6A14, GSDMA, RGS17, NFIC

Column: srep32566-s2.xls-DISEASE_GENE-Unnamed_150
Caption: Supplementary Dataset 1
Genes (10): NIPBL, NEUROD1, CACNA1H, MRAP2, PLCL1, RB1CC1, DNMT3A, APH1A, GSDMB, SCARB1

Column: srep32566-s2.xls-DISEASE_GENE-Unnamed_151
Caption: Supplementary Dataset 1
Genes (8): ERAP2, NSD1, SHROOM2, CACNA1H, PRDM13, DGAT2, MRAP2, IKZF3

Column: srep32566-s2.xls-DISEASE_GENE-Unnamed_152
Caption: Supplementary Dataset 1
Genes (9): SLC67A1, ERAP2, VGLL3, ORMDL3, SLC2A2, OTUD7B, CACNA1H, TBL1X, MOGAT2

Column: srep32566-s2.xls-DISEASE_GENE-Unnamed_153
Caption: Supplementary Dataset 1
Genes (11): SLC2A2, GCKR, POPDC1, RELN, PCSK5, ZPBP2, IRS1, WWC3, UCP2, CA14, SLC67A1

Column: srep32566-s2.xls-DISEASE_GENE-Unnamed_154
Caption: Supplementary Dataset 1
Genes (10): JAK2, PHF20, GPR143, SLC67A1, UCP2, RELN, OTUD7B, GALC, KCNJ11, OR4C46

Column: srep32566-s2.xls-DISEASE_GENE-Unnamed_155
Caption: Supplementary Dataset 1
Genes (10): FFAR4, TSG101, IFNG, KCNJ11, PLEKHO1, NR0B2, HACE1, CFAP44, GPR65, PHGDH

Column: srep32566-s2.xls-DISEASE_GENE-Unnamed_156
Caption: Supplementary Dataset 1
Genes (11): VPS45, POPDC3, FFAR4, RELN, KCNJ11, PIGV, PKN2, NQO2, IL18R1, BOC, IL22

Column: srep32566-s2.xls-DISEASE_GENE-Unnamed_157
Caption: Supplementary Dataset 1
Genes (11): PLEC, FKTN, IL18RAP, IL26, KCNJ11, FFAR4, PLTP, GABRD, NQO2, USF3, ANKRD63

Column: srep32566-s2.xls-DISEASE_GENE-Unnamed_158
Caption: Supplementary Dataset 1
Genes (10): GABRD, RAD54L, FSD1L, ARHGAP30, IL33R, MC4R, FFAR4, TCF4, PML, PAK6

Column: srep32566-s2.xls-DISEASE_GENE-Unnamed_159
Caption: Supplementary Dataset 1
Genes (10): FFAR4, PLCB2, GABRD, RAD54L, RSPO3, CD244, SLC44A1, PPIL6, NAA50, PDX1

Column: srep32566-s2.xls-DISEASE_GENE-Unnamed_160
Caption: Supplementary Dataset 1
Genes (8): CD48, PLCH2, TAL2, IL2RA, PDX1, SIDT1, GABRD, PRRC2A

Column: srep32566-s2.xls-DISEASE_GENE-Unnamed_161
Caption: Supplementary Dataset 1
Genes (9): PDE3A, CDH1, PSORS1C1, PDX1, ZNF462, SPICE1, ACTR5, CLCN2, F11R

Column: srep32566-s2.xls-DISEASE_GENE-Unnamed_162
Caption: Supplementary Dataset 1
Genes (8): CLCN2, IL6, PSORS1C2, PRDX5, PPP1R16B, CDH1, ITLN1, LACTB

Column: srep32566-s2.xls-DISEASE_GENE-Unnamed_163
Caption: Supplementary Dataset 1
Genes (8): SLAMF1, IL6, VEGFA, PXMP4, CDH1, SLC32A1, ESRRA, CLCN2

Column: srep32566-s2.xls-DISEASE_GENE-Unnamed_164
Caption: Supplementary Dataset 1
Genes (9): RHOD, CDH1, ATP6V1A, PRKD1, IL6, AKT1, SLAMF7, CLCN2, IL12B

Column: srep32566-s2.xls-DISEASE_GENE-Unnamed_165
Caption: Supplementary Dataset 1
Genes (9): SBNO1, LST1, NOSIP, CLCN2, IL6, USF1, BRCA2, CNNM2, ZBTB42

Column: srep32566-s2.xls-DISEASE_GENE-Unnamed_166
Caption: Supplementary Dataset 1
Genes (7): HGF, LTA, CACNB4, BRCA2, KIR2DL1, PRR12, SCMH1

Column: srep32566-s2.xls-DISEASE_GENE-Unnamed_167
Caption: Supplementary Dataset 1
Genes (8): LILRB4, BRCA2, AS3MT, GPD2, PRRG2, LPA, SH3GL3, LTB

Column: srep32566-s2.xls-DISEASE_GENE-Unnamed_168
Caption: Supplementary Dataset 1
Genes (7): NLRP2, BRCA2, CACNB4, PPARG, RCN3, TNF, SLCO1C1

Column: srep32566-s2.xls-DISEASE_GENE-Unnamed_169
Caption: Supplementary Dataset 1
Genes (8): NLRP7, RRAS, CACNB4, STAG1, PPARG, CASP8, BSN, CD36

Column: srep32566-s2.xls-DISEASE_GENE-Unnamed_170
Caption: Supplementary Dataset 1
Genes (8): NIPSNAP3A, CASP8, SLC2A1, PPARG, STAU1, GPX1, PTGER4, SCAF1

Column: srep32566-s2.xls-DISEASE_GENE-Unnamed_171
Caption: Supplementary Dataset 1
Genes (9): CUEDC2, PPARG, NIPSNAP3B, SUPT3H, CCDC88B, MST1, SLC2A1, CASP8, KCNB1

Column: srep32566-s2.xls-DISEASE_GENE-Unnamed_172
Caption: Supplementary Dataset 1
Genes (9): CYP17A1, SLC2A1, SYN3, PTPN1, LRRK2, PTGIS, FLRT1, ATM, DOCK6

Column: srep32566-s2.xls-DISEASE_GENE-Unnamed_173
Caption: Supplementary Dataset 1
Genes (7): TLE3, KANK2, RPS6KA4, ATM, MUC19, PTPN1, FBXL15

Column: srep32566-s2.xls-DISEASE_GENE-Unnamed_174
Caption: Supplementary Dataset 1
Genes (7): TULP4, VAMP3, RAB3D, SLC2A1, RGS6, TRPT1, CAPN10

Column: srep32566-s2.xls-DISEASE_GENE-Unnamed_175
Caption: Supplementary Dataset 1
Genes (9): ZBTB4, PTPN2, CAPN10, BARD1, SLC2A1, SATB2, PSD, SPC24, SMAD7

Column: srep32566-s2.xls-DISEASE_GENE-Unnamed_176
Caption: Supplementary Dataset 1
Genes (9): MLX, IL18R1, TSPAN16, ZFAT, AKT3, SLC2A1, CHEK2, TBC1D4, SFXN2

Column: srep32566-s2.xls-DISEASE_GENE-Unnamed_177
Caption: Supplementary Dataset 1
Genes (9): CHEK2, SDCCAG8, ZMIZ1, IL18RAP, EFHC1, SUFU, NLRC5, SBNO2, TBC1D4

Column: srep32566-s2.xls-DISEASE_GENE-Unnamed_178
Caption: Supplementary Dataset 1
Genes (7): SLC68A1, SLC12A3, CDS1, ZNF678, MUC1, LRP1, IL1R2

Column: srep32566-s2.xls-DISEASE_GENE-Unnamed_179
Caption: Supplementary Dataset 1
Genes (8): SCAMP3, EFHC1, IL33R, TBC1D4, ZNF76, MYO1A, ACTR1A, CHEK2

Column: srep32566-s2.xls-DISEASE_GENE-Unnamed_180
Caption: Supplementary Dataset 1
Genes (7): NECTIN2, NAB2, SPRY2, IL1R1, SMAD3, HMMR, ARL3

Column: srep32566-s2.xls-DISEASE_GENE-Unnamed_181
Caption: Supplementary Dataset 1
Genes (7): IL36R, THADA, PALB2, COXFA4L2, TRIM8, MYL2, MAFB

Column: srep32566-s2.xls-DISEASE_GENE-Unnamed_182
Caption: Supplementary Dataset 1
Genes (7): WBP1L, NXPH4, IRF8, ATP5MC1, ZPR1, PALB2, FADS1

Column: srep32566-s2.xls-DISEASE_GENE-Unnamed_183
Caption: Supplementary Dataset 1
Genes (6): TLCD3A, APOBEC3G, PALB2, TYK2, R3HDM2, ADM

Column: srep32566-s2.xls-DISEASE_GENE-Unnamed_184
Caption: Supplementary Dataset 1
Genes (6): PHB1, ATF4, NR1H3, GEMIN4, SHMT2, ICAM1

Column: srep32566-s2.xls-DISEASE_GENE-Unnamed_185
Caption: Supplementary Dataset 1
Genes (7): TAB1, ICAM3, STAC3, ZDHHC7, MMAB, RAD51, GLOD4

Column: srep32566-s2.xls-DISEASE_GENE-Unnamed_186
Caption: Supplementary Dataset 1
Genes (7): EPO, CYTL1, MACF1, RAD51, STAT6, YDJC, NXN

Column: srep32566-s2.xls-DISEASE_GENE-Unnamed_187
Caption: Supplementary Dataset 1
Genes (7): NEMP1, CCDC92, PF4, STARD3NL, RAD51, RTEL1, MRM3

Column: srep32566-s2.xls-DISEASE_GENE-Unnamed_188
Caption: Supplementary Dataset 1
Genes (7): RPL34, XRCC3, SGSM2, LILRB2, CXCL1, SLC2A4RG, VPS53

Column: srep32566-s2.xls-DISEASE_GENE-Unnamed_189
Caption: Supplementary Dataset 1
Genes (5): SMG6, XRCC3, RPS3A, CXCL2, RFLNA

Column: srep32566-s2.xls-DISEASE_GENE-Unnamed_190
Caption: Supplementary Dataset 1
Genes (7): CXCL3, ZMIZ1, ESR1, LIME1, PEX2, NUP93, SRR

Column: srep32566-s2.xls-DISEASE_GENE-Unnamed_191
Caption: Supplementary Dataset 1
Genes (5): CTCF, CXCL5, IGF2BP3, TSR1, ESR1

Column: srep32566-s2.xls-DISEASE_GENE-Unnamed_192
Caption: Supplementary Dataset 1
Genes (7): FIGNL1, PTK6, LUZP1, CXCL6, CCDC39, PRLR, PRMT8

Column: srep32566-s2.xls-DISEASE_GENE-Unnamed_193
Caption: Supplementary Dataset 1
Genes (6): DNAJC19, PRLR, IKZF1, FOLH1, H6PD, CXCL8

Column: srep32566-s2.xls-DISEASE_GENE-Unnamed_194
Caption: Supplementary Dataset 1
Genes (7): FXR1, PRLR, ZPBP, PF4V1, ARFRP1, GSDMC, MADD

Column: srep32566-s2.xls-DISEASE_GENE-Unnamed_196
Caption: Supplementary Dataset 1
Genes (5): DNAJC5, ANXA9, LITAF, PUS7, RASIP1

Column: srep32566-s2.xls-DISEASE_GENE-Unnamed_197
Caption: Supplementary Dataset 1
Genes (5): RMI2, EEF1A2, NKX2-3, SRPK2, CERS2

Column: srep32566-s2.xls-DISEASE_GENE-Unnamed_198
Caption: Supplementary Dataset 1
Genes (5): GMEB2, MSL2, JAK2, APOH, SOCS1

Column: srep32566-s2.xls-DISEASE_GENE-Unnamed_200
Caption: Supplementary Dataset 1
Genes (5): PCCB, NDFIP1, TEAD1, RNASET2, BRCA2

Column: srep32566-s2.xls-DISEASE_GENE-Unnamed_201
Caption: Supplementary Dataset 1
Genes (5): ZCCHC24, UBE2D1, PPP2R3A, RPS6KA2, EHBP1

Column: srep32566-s2.xls-DISEASE_GENE-Unnamed_202
Caption: Supplementary Dataset 1
Genes (5): SLC35G2, IL12B, PRKG2, TAB1, MTMR3

Column: srep32566-s2.xls-DISEASE_GENE-Unnamed_203
Caption: Supplementary Dataset 1
Genes (5): STAG1, ZFP36L1, CD40, NYNRIN, PTCH1

Column: srep32566-s2.xls-DISEASE_GENE-Unnamed_204
Caption: Supplementary Dataset 1
Genes (5): SNX5, RSBN1L, MMP9, CENPM, PRDM1

Column: srep32566-s2.xls-DISEASE_GENE-Unnamed_205
Caption: Supplementary Dataset 1
Genes (5): CYP2D6, PPDPF, IL10, PLTP, FN1

Column: srep32566-s2.xls-DISEASE_GENE-Unnamed_206
Caption: Supplementary Dataset 1
Genes (5): NFATC4, FCMR, IL19, PHETA2, HELZ2

Column: srep32566-s2.xls-DISEASE_GENE-Unnamed_207
Caption: Supplementary Dataset 1
Genes (6): NAGA, RAB28, SPTLC3, MTMR3, IL10, PRPF6

Column: srep32566-s2.xls-DISEASE_GENE-Unnamed_208
Caption: Supplementary Dataset 1
Genes (6): NDUFA6, RTEL1, SMARCA4, IL19, TNFSF4, GIPC2

Column: srep32566-s2.xls-DISEASE_GENE-Unnamed_211
Caption: Supplementary Dataset 1
Genes (6): GMPR, MAPKAPK2, ORMDL3, SAMD10, SMDT1, TENT5A

Column: srep32566-s2.xls-DISEASE_GENE-Unnamed_212
Caption: Supplementary Dataset 1
Genes (6): SMOX, SRMS, SREBF2, ZPBP2, PIGR, CBLN3

Column: srep32566-s2.xls-DISEASE_GENE-Unnamed_213
Caption: Supplementary Dataset 1
Genes (6): TCF20, PLCL1, KHNYN, TPD52L2, RASSF5, BMP6

Column: srep32566-s2.xls-DISEASE_GENE-Unnamed_214
Caption: Supplementary Dataset 1
Genes (5): CEBPG, ITLN1, ZNF512B, DLEU7, TNFRSF13C

Column: srep32566-s2.xls-DISEASE_GENE-Unnamed_215
Caption: Supplementary Dataset 1
Genes (6): ABHD16B, NOD2, WBP2NL, B3GALT4, SMURF1, FRS2

Column: srep32566-s2.xls-DISEASE_GENE-Unnamed_216
Caption: Supplementary Dataset 1
Genes (6): SLC2A4RG, SPRED2, TCF4, IL6, FBXW11, CCR6

Column: srep32566-s2.xls-DISEASE_GENE-Unnamed_217
Caption: Supplementary Dataset 1
Genes (6): NPR3, DLGAP2, IL6, TMTC1, STMN3, NFIL3

Column: srep32566-s2.xls-DISEASE_GENE-Unnamed_218
Caption: Supplementary Dataset 1
Genes (5): TSNARE1, NACA2, IL6, ZBTB46, FOS

Column: srep32566-s2.xls-DISEASE_GENE-Unnamed_219
Caption: Supplementary Dataset 1
Genes (6): CSH2, DNAH17, ZNF536, MLH3, ZGPAT, IL6

Column: srep32566-s2.xls-DISEASE_GENE-Unnamed_220
Caption: Supplementary Dataset 1
Genes (6): TNP1, BUD13, ABI3, HGF, ZNF804A, TRIB1

Column: srep32566-s2.xls-DISEASE_GENE-Unnamed_224
Caption: Supplementary Dataset 1
Genes (5): FADS2, NOD2, IGF2BP1, ADAMTS2, KLHL8

Column: srep32566-s2.xls-DISEASE_GENE-Unnamed_225
Caption: Supplementary Dataset 1
Genes (5): NGFR, NOD2, ZSWIM6, HABP4, AKR1C4

Column: srep32566-s2.xls-DISEASE_GENE-Unnamed_227
Caption: Supplementary Dataset 1
Genes (5): PHOSPHO1, PSMG1, CAPN3, ANKS1A, TLE1

Column: srep32566-s2.xls-DISEASE_GENE-Unnamed_228
Caption: Supplementary Dataset 1
Genes (5): PRAC1, ATAD5, PJA1, FRMD5, NOD2

Column: srep32566-s2.xls-DISEASE_GENE-Unnamed_230
Caption: Supplementary Dataset 1
Genes (5): IRGM, VRK2, ADCY3, ZNF652, JMJD1C

Column: srep32566-s2.xls-DISEASE_GENE-Unnamed_231
Caption: Supplementary Dataset 1
Genes (5): POMC, TRANK1, HOXB13, MET, IRGM

Column: srep32566-s2.xls-DISEASE_GENE-Unnamed_233
Caption: Supplementary Dataset 1
Genes (5): TRIM13, MPP3, GNL3, IL10RB, TBX5

Column: srep32566-s2.xls-DISEASE_GENE-Unnamed_234
Caption: Supplementary Dataset 1
Genes (5): IL10RA, ITIH1, EPB41L1, PDXDC1, BOD1

Column: srep32566-s2.xls-DISEASE_GENE-Unnamed_238
Caption: Supplementary Dataset 1
Genes (5): NEK4, LOXL1, C3, ATG16L1, CABLES2

Column: srep32566-s2.xls-DISEASE_GENE-Unnamed_245
Caption: Supplementary Dataset 1
Genes (5): IRF5, SHOX2, MTG2, ZNF101, STIMATE
